Source: Rummagene, which extracts columns of genes from supplementary tables. Genes are given as human symbols even where the study used another organism, and not in the table's order.

Genes (29): AIRE, ANKS6, ARL6, ATP6V0A4, BBS12, BBS4, BCS1L, CEP290, CLCNKB, CLDN16, COL4A3, COL4A4, COL4A5, CTNS, DYNC2H1, FREM2, IFT43, IQCB1, MKKS, NPHP1, NPHP3, NPHP4, PKHD1, SDCCAG8, TMEM138, TMEM231, TMEM67, TTC21B, WDR19
Column: nihms-723233.nxml--Gene_with_causative_mutation_disease_OMIM
Caption: filter for WES data, we identified 5 novel candidate genes for monogenic, recessive NPHP-RC (**Table 2**)  Novel candidate genes for NPHP-RC identified in 5 families with increased echogenicity and/or ≥ 2 cysts on renal ultrasound in whom a causative mutation in a known monogenic disease gene was excluded. Each candidate gene represents the most deleterious mutation within the homozygous peak regions of the respective familyINCENPRBM48FAM186BPIAS 1RC0R1

Paper: PMC4840095
